Paper: PMC11419381 (part 3 of 4)
Source: Rummagene, which extracts columns of genes from supplementary tables. Genes are given as human symbols even where the study used another organism, and not in the table's order.

Column: pgen.1011093.s004.xlsx-Sheet1-Unnamed_4
Genes (1719): AARS1 ABCA2 ABCB9 ABCG4 ACD ACTB ACTN1 ACTR10 ACTR1A ACTR1B ACTR2 ACVR2A ADAM11 ADARB1 ADCY2 ADCY8 ADD1 ADD3 ADGRA1 ADGRB1 ADGRB2 ADGRB3 ADGRL3 ADNP2 AFF3 AGAP1 AGAP2 AGAP3 AGO2 AGRN AGTPBP1 AHCYL1 AHSA1 AJAP1 AK5 AKAIN1 AKAP10 AKAP5 AKAP6 AKAP9 AKIRIN2 AKT3 AKTIP ALCAM ALK ALKBH5 ALMS1 AMBRA1 AMD1 AMIGO1 ANAPC4 ANK3 ANKFY1 ANKIB1 ANKRD11 ANKRD12 ANKRD13A ANKRD13D ANKRD36 ANKRD45 ANKS1B ANP32E AP1B1 AP1G1 AP2B1 AP2S1 AP3B1 AP3B2 AP4M1 AP5B1 APBA1 API5 APPL2 ARB2A ARC AREL1 ARF3 ARFGAP2 ARFGEF1 ARFGEF2 ARHGAP1 ARHGAP12 ARHGAP20 ARHGAP33 ARHGAP35 ARHGAP39 ARHGEF12 ARHGEF17 ARHGEF2 ARHGEF25 ARHGEF26 ARID1B ARID2 ARID4A ARIH2 ARL15 ARL17A ARL2 ARL3 ARL9 ARMC1 ARMH3 ARNT ARPC5 ARPP21 ARRDC3 ASH1L ASIC2 ASIC3 ASNS ASTN2 ATAD2B ATF1 ATF7IP ATG13 ATG2A ATG7 ATOH7 ATP1B3 ATP2A2 ATP2B2 ATP5IF1 ATP6V0A1 ATP6V0D1 ATP6V1D ATXN1 ATXN1L ATXN2L ATXN7L1 ATXN7L2 ATXN7L3 ATXN7L3B AUTS2 AVIL AVL9 B3GALT2 B3GAT2 B3GLCT B3GNT4 B4GALT2 B4GAT1 B9D1 BABAM2 BAG5 BAP1 BBS7 BBX BCAN BCL11A BCL7A BCL7C BCL9 BDNF BEAN1 BEGAIN BEND7 BICD1 BLMH BLOC1S2 BLTP1 BMAL1 BMERB1 BMPR1B BMPR2 BNIP3L BRD10 BRD3 BRD8 BRINP1 BRINP3 BRIP1 BSN BTBD2 BTBD3 BTBD7 BTRC C11orf68 C11orf87 C12orf43 C12orf76 C1QL1 C1QTNF4 C2CD2L C3orf70 C5orf34 C8orf34 C8orf88 CA10 CABP1 CABP2 CABP4 CABP7 CACNA1C CACNA1D CACNA1E CACNA1H CACNA2D2 CACNA2D3 CACNB1 CACNB3 CACNB4 CACNG3 CACNG7 CACYBP CADM1 CADM2 CADM3 CADPS CADPS2 CALB1 CALB2 CALN1 CAMK1D CAMK2A CAMK2G CAMK2N1 CAMK2N2 CAMKMT CAMKV CAMTA1 CAND1 CAPZA2 CARMIL2 CASC3 CBL CBX5 CBX6 CBX8 CC2D2A CCDC117 CCDC12 CCDC14 CCDC181 CCDC184 CCDC43 CCDC47 CCDC85A CCDC85B CCDC88A CCDC92 CCSER1 CCT7 CDC20 CDC42SE1 CDC6 CDC73 CDCA5 CDCA7 CDH10 CDH12 CDH15 CDH20 CDH4 CDH6 CDH7 CDH8 CDH9 CDK12 CDK13 CDK19 CDK4 CDK5 CDKAL1 CELF1 CELF2 CELF3 CELF4 CELF5 CELSR3 CENPM CENPT CENPV CEP120 CEP250 CERS6 CERT1 CFAP61 CFAP74 CFL1 CGGBP1 CHAF1A CHD2 CHD3 CHD8 CHL1 CHML CHN1 CHORDC1 CHRM1 CHRM3 CHRM4 CHST10 CHTF8 CIART CIP2A CIT CKAP5 CLCN3 CLDN20 CLINT1 CLIP1 CLK2 CLK4 CLSTN2 CLVS2 CMTM4 CNIH2 CNIH3 CNNM2 CNOT4 CNTFR CNTN3 CNTN4 CNTN5 CNTNAP4 CNTNAP5 COL23A1 COPZ1 CORO1C COX8A CPEB2 CPLX1 CPNE1 CPNE2 CPNE3 CPNE4 CPNE5 CPNE7 CRACD CRACDL CRAMP1 CRB1 CRB2 CRHR1 CRK CRMP1 CRTAC1 CRTC2 CRYZL1 CSDC2 CSDE1 CSE1L CSMD1 CSMD2 CSNK1G1 CSNK1G2 CSNK1G3 CSPG5 CSRNP3 CSTF2T CSTPP1 CTBP2 CTCF CTDP1 CTDSP2 CTIF CTNNA2 CTNND2 CTTNBP2 CTXN3 CUL3 CUL4A CUX1 CXXC4 CYRIA CYRIB DAB1 DAB2IP DAGLA DBF4B DBN1 DBNDD1 DCAF1 DCAF7 DCC DCLK1 DCLK3 DCP2 DCTN3 DDN DDX19A DDX23 DDX27 DDX42 DENND1A DENND1B DENND5B DENR DEPDC1B DEPDC5 DGCR8 DGKB DGKG DGKI DGKZ DHX15 DHX30 DHX38 DIAPH1 DIP2B DISP3 DLG1 DLG2 DLX6 DMRTA1 DMXL2 DNAAF5 DNAJA1 DNAJB12 DNAJC13 DNAJC17 DNAL1 DNER DNM1 DNM3 DNMT3A DOCK3 DOCK4 DOK5 DORIP1 DPF1 DPF2 DPF3 DPP10 DPP6 DPP8 DPY19L3 DR1 DRAP1 DRD1 DRD2 DRG1 DRG2 DSCAM DSCAML1 DTNA DTX3 DUSP26 DUSP7 DYNC1LI2 DYNLL1 DYNLRB1 E2F4 EAPP EBF2 ECE2 EDC4 EDIL3 EFNA5 EFNB2 EFTUD2 EGFLAM EGR3 EIF4ENIF1 EIF4G1 EIF5A EIF5B ELAVL2 ELMO1 ELOA2 ELP1 ELP2 EML5 EMSY ENHO ENOX1 ENSA EP300 EPB41L2 EPB41L3 EPB41L4A EPHA4 EPHA5 EPHA7 EPHB1 EPN2 EPRS1 ERBB4 ERC2 ERCC3 ERGIC1 ERI3 ESRRG ETNK1 ETV1 ETV5 EWSR1 EXOC4 EXOC6 EXOSC6 EYS FAM117B FAM120A FAM13B FAM168A FAM184A FAM186A FAM193A FAM222A FAM3C FAM43B FAM53C FAM76B FAM78B FANCA FARP1 FAT3 FAXC FBRS FBXL16 FBXL17 FBXL20 FBXO11 FBXO28 FBXO30 FBXO33 FBXO41 FBXW2 FCHO2 FER1L5 FGD4 FGF11 FGF12 FGF14 FGFR1 FGFR1OP2 FHOD1 FIGN FIP1L1 FKBP3 FLII FLRT1 FMNL2 FNBP4 FNDC10 FOXB1 FOXG1 FOXJ3 FOXK2 FOXN2 FOXO3 FOXO6 FOXP1 FOXP2 FRMD3 FSTL5 FTSJ3 FUBP1 FUT9 FXR1 FYN GABRA4 GABRA6 GABRB1 GABRB2 GABRB3 GABRG1 GABRG3 GABRR1 GAL3ST3 GALNT16 GALNT17 GALNT7 GAS2L1 GAS7 GATAD2A GATAD2B GATC GBF1 GCC1 GDPD1 GFAP GGT7 GID4 GIGYF2 GIT2 GJC1 GKAP1 GLCCI1 GLS GLTP GLYR1 GMEB2 GNAI1 GNAI2 GNAI3 GNAT1 GNB1 GNG3 GNG7 GON4L GPATCH8 GPBP1 GPBP1L1 GPC2 GPD2 GPHN GPM6A GPR137 GPR158 GPR52 GPR61 GPR62 GPR63 GPR75 GPS2 GRB10 GRIA1 GRIA2 GRIA4 GRID1 GRID2 GRIK4 GRIN2A GRIN3A GRK2 GRM1 GRM2 GRM3 GRM5 GRM7 GRM8 GSG1L GTF2IRD1 GTF3C1 GTF3C2 GTF3C4 GUCY1A2 GULP1 H2AX HABP4 HACE1 HAPLN2 HAPSTR1 HCN1 HCN3 HCN4 HDAC4 HDAC9 HDLBP HERC1 HERC4 HES7 HEXIM1 HGS HIP1 HIVEP2 HMBOX1 HMG20A HMGB2 HMGCLL1 HMGXB3 HNRNPA1 HNRNPD HNRNPH3 HNRNPK HNRNPUL2 HPCAL4 HS3ST2 HS3ST4 HS3ST5 HSDL1 HSF4 HSPA12A HSPH1 HTR1A HTR2A HTR3A HTR3B HTT ICA1 IER3IP1 IFRD1 IFT140 IFT172 IGF1R IGIP IGSF11 IGSF21 IGSF9B IL17D INA INKA2 INPP4A INSYN1 INTS15 INTS2 INTS6 INTS7 IP6K2 IPO13 IPO9 IQGAP3 IQSEC1 IQSEC3 IREB2 IRF2BP2 IRF2BPL IST1 ITCH ITSN1 IWS1 JADE1 JAKMIP3 JAZF1 JMJD1C JRK KALRN KANSL1 KANSL3 KAT5 KAT6A KAT6B KATNAL1 KATNIP KBTBD2 KCNAB2 KCNAB3 KCNC2 KCNC4 KCND3 KCNE2 KCNF1 KCNG1 KCNH1 KCNH2 KCNH3 KCNH5 KCNH6 KCNIP1 KCNIP2 KCNIP4 KCNJ3 KCNJ4 KCNMA1 KCNN2 KCNQ5 KCNS1 KCTD10 KCTD6 KDM2A KDM3B KDM4A KDM4B KDM4C KHDC4 KIAA2012 KIF13B KIF20A KIF5B KIFC2 KIRREL3 KLC1 KLC2 KLF16 KLF3 KLF9 KLHL1 KLHL18 KLHL2 KLHL29 KMT2D KMT2E KMT5A KNDC1 KNTC1 KPNA1 KPNA4 L3MBTL2 LARGE1 LARP4 LARP4B LARS1 LBX1 LCORL LDB1 LENG8 LHFPL3 LHX2 LHX5 LHX6 LHX8 LHX9 LIMD2 LIN7C LINGO1 LINGO2 LLGL1 LMAN1L LMBR1L LMNA LMNB2 LMO3 LNPK LONRF2 LPCAT4 LPP LRFN2 LRFN4 LRFN5 LRP12 LRP1B LRP4 LRP6 LRRC3B LRRC4 LRRC4C LRRC7 LRRN2 LRRN3 LRRTM4 LRTM2 LSAMP LTN1 LUZP2 MAB21L1 MACIR MACROD2 MAD1L1 MADD MAFG MAGI1 MAGI2 MAGI3 MAGOH MAN1A2 MAN2C1 MAP1LC3B MAP2K1 MAP3K2 MAP4 MAP6D1 MAPK7 MAPK8IP3 MAPK9 MAPKAP1 MAPT MARCHF4 MARCHF9 MARK2 MAS1 MAST1 MAST2 MAST3 MATCAP1 MAU2 MBD5 MBNL2 MBP MCHR1 MCM4 MCRS1 MCTP1 MCU MDM4 MED1 MED13 MED13L MED19 MEF2C MEF2D MEGF9 MEIS2 MEPCE MEX3B MEX3C MIB2 MICU1 MIDEAS MIER3 MIS18BP1 MLLT10 MLLT11 MLXIP MMP16 MN1 MNT MON1B MON2 MORC2 MPDZ MPPED2 MSANTD1 MSH3 MSH6 MSI1 MSL1 MTA2 MTCL1 MTF2 MTMR2 MTMR3 MTMR4 MUS81 MYCBP2 MYL6 MYO16 MYRF MYT1 MYT1L N4BP2L2 NAA40 NAA80 NACC1 NALF1 NANOS3 NASP NAV1 NBAS NBEA NCAM1 NCAM2 NCAPH NCKAP1 NCKIPSD NCOA2 NCOA5 NCOA6 NCOR1 NCOR2 NDFIP1 NDST3 NDST4 NECAB1 NEDD4 NEFH NEGR1 NEK1 NEK4 NELFB NELL1 NELL2 NEO1 NES NEURL1 NEUROD2 NF1 NF2 NFASC NFATC2IP NFATC3 NFIA NFIB NFIX NFRKB NGEF NICN1 NIM1K NISCH NKAIN2 NKIRAS1 NLGN1 NLN NME5 NOL4 NOL4L NOLC1 NOVA1 NPAS2 NPAS3 NPAS4 NPDC1 NPHP4 NPTN NPTX2 NPY NPY1R NR1D2 NR2F1 NR3C2 NR4A2 NRAS NRBP1 NRCAM NREP NRG2 NRG3 NRN1 NRSN1 NRXN1 NRXN3 NSF NT5DC2 NTAN1 NTM NTNG2 NTRK2 NUDCD3 NUMB NUP160 NUP205 NVL NWD2 NXF1 NXPH2 NYAP1 NYAP2 OAZ2 OGA OLFM2 OLFM3 OPA1 OPCML OPN1SW OPRD1 ORC4 OSBP2 OSBPL10 OSBPL11 OSBPL6 OSER1 OTUB1 OTX2 OXR1 P4HTM PA2G4 PACS1 PACSIN2 PAFAH1B1 PAFAH1B2 PAIP1 PAK1 PALS1 PALS2 PAM PANX2 PAQR6 PARD3 PARD6A PARP1 PBRM1 PCBP1 PCBP3 PCBP4 PCDH17 PCDH7 PCDH9 PCDHGA1 PCDHGA11 PCDHGC3 PCDHGC4 PCDHGC5 PCGF3 PCIF1 PCM1 PCNX3 PCSK2 PDCD6IP PDE10A PDE11A PDE1A PDE1C PDE2A PDE4C PDE7B PDK2 PDPR PDS5B PDZRN4 PEAK1 PELI2 PELI3 PENK PFDN1 PFKM PGAP3 PGAP4 PHACTR3 PHACTR4 PHF10 PHF2 PHF20 PHF21A PHF21B PHIP PHLPP2 PIAS2 PICALM PIK3R1 PIK3R2 PIK3R3 PIN1 PIP4K2A PIP4K2C PIP4P2 PIP5K1C PIRT PITPNB PITPNC1 PITPNM1 PITPNM2 PJA2 PKD2L2 PKN2 PKP4 PLCB1 PLCB3 PLCL1 PLCL2 PLD5 PLEKHA7 PLEKHH3 PLEKHM1 PLK2 PLPPR5 PLXNA4 PMF1 PMM1 PNN POC1B POLDIP3 POLR2A POLR3B POM121 POU3F2 POU4F2 POU5F2 POU6F2 PPFIA4 PPIP5K2 PPM1B PPM1E PPM1G PPM1L PPP1CA PPP1CB PPP1CC PPP1R1B PPP1R21 PPP1R35 PPP1R9A PPP2R2A PPP2R2D PPP2R5B PPP2R5C PPP3R1 PPP4R1 PPP6R2 PPP6R3 PPRC1 PRDX2 PREPL PREX1 PRICKLE2 PRIMA1 PRKAG2 PRKAR2A PRKCD PRKD1 PRKDC PRKG1 PRKG2 PRKN PRKRA PRMT5 PRMT8 PROSER3 PRPF18 PRPF39 PRPF40A PRPF40B PRPF6 PRPH PRR12 PRR14 PRR14L PRR7 PRRC2C PRUNE1 PSD PSMD2 PSME4 PTK2 PTN PTPN12 PTPN23 PTPN4 PTPN9 PTPRD PTPRK PTPRN PTPRN2 PTPRO PTPRS PTPRT PURA PURG PYGO1 QRICH1 QTMAN R3HDM2 RAB11FIP5 RAB1B RAB3A RAB3C RAB3GAP2 RAB40C RAB6A RABGAP1L RAD54L2 RAI1 RALA RALBP1 RALGPS1 RALYL RANBP1 RANBP6 RANGAP1 RAP2B RAPGEF2 RAPGEF4 RAPGEFL1 RARB RARS2 RASA2 RASGRP1 RASL10A RBBP6 RBFOX1 RBFOX2 RBM12 RBM14 RBM23 RBM27 RBM39 RBM4 RBM4B RBM5 RBM6 RBMS3 RCOR2 RCOR3 RD3 RELN REPIN1 RERE RERG RETREG3 REV1 REXO1 RGS12 RGS17 RGS2 RGS6 RGS7 RGS7BP RHBDL1 RHEB RHOA RHOBTB2 RHOT2 RIMS1 RIMS2 RIMS3 RIN1 RIPOR1 RIT2 RNF10 RNF123 RNF146 RNF20 RNF216 RNF25 RNF4 RNF40 RNPS1 RO60 ROBO1 ROBO2 ROGDI RPL15 RPP25 RPRD2 RPS6KA2 RPS6KB2 RPTOR RRAGC RSBN1 RSBN1L RSF1 RSL24D1 RSRC1 RSRC2 RTBDN RTL6 RTN4RL1 RUFY2 RUNX1T1 RUSC1 RYR2 SAMD12 SAMD14 SAMD8 SANBR SAPCD2 SART1 SATB2 SBK1 SBNO1 SCAF1 SCAF11 SCAF4 SCAMP4 SCAND1 SCAPER SCG3 SCMH1 SCN1A SCN2A SCYL1 SDK1 SEC23A SEC24C SECISBP2L SEH1L SEMA6A SEMA6D SEPTIN2 SEPTIN3 SEPTIN8 SERGEF SESN2 SETBP1 SETD1B SETD2 SETDB1 SEZ6L SF3A2 SF3B2 SF3B3 SFSWAP SGCZ SGIP1 SGSM2 SGTB SH2B1 SH3GL1 SH3GL3 SHANK2 SHC3 SHISA9 SHPRH SIK2 SIK3 SIKE1 SIN3A SIPA1L1 SIRT1 SIX3 SIX6 SKA2 SLBP SLC12A5 SLC22A23 SLC24A1 SLC24A2 SLC24A3 SLC25A12 SLC29A4 SLC35D4 SLC35F4 SLC38A1 SLC38A2 SLC39A10 SLC45A1 SLC6A15 SLC6A17 SLC6A9 SLC9A5 SLF2 SLIT2 SLITRK1 SLITRK5 SLITRK6 SLX4 SMAP1 SMARCA2 SMARCAL1 SMARCC1 SMARCD2 SMC4 SMCHD1 SMDT1 SMG5 SMG7 SMIM43 SMPD3 SMU1 SMURF1 SNAPC5 SND1 SNRNP200 SNTB2 SNU13 SNW1 SNX15 SNX17 SNX21 SNX27 SNX32 SNX4 SNX6 SON SORBS2 SORCS1 SORCS3 SORT1 SOS2 SOX11 SOX2 SOX5 SOX8 SP4 SPACDR SPATA2L SPATS2 SPECC1 SPEG SPHKAP SPIRE2 SPOCK1 SPPL3 SPRED1 SPRED2 SPRY4 SPRYD3 SPTBN2 SRCAP SREBF2 SRGAP1 SRGAP3 SRP72 SRPK2 SRRM3 SRRM4 SRSF6 SRSF9 SSBP2 ST13 ST18 ST3GAL2 ST6GAL2 ST6GALNAC3 ST8SIA5 STAC STAU1 STH STIM2 STIP1 STK24 STK25 STK32B STK32C STOX2 STT3B STUB1 STX5 STXBP1 STXBP6 SUFU SUN1 SUPT16H SUPT20H SYBU SYNCRIP SYNDIG1L SYNE1 SYNE2 SYT1 SYT11 SYT12 SYT14 SYT17 SYT6 SYT7 SZT2 TACC3 TAF6 TAF6L TAFA1 TAFA2 TAFA4 TAFA5 TANC2 TAOK1 TASOR TATDN2 TBC1D28 TBC1D5 TBC1D8 TBR1 TCEA2 TCERG1 TCERG1L TCF12 TCF20 TCF25 TCF4 TCHP TEAD1 TEF TENM2 TENM3 TENM4 TERF1 TERF2 TERF2IP TET2 TET3 TFAP2B TFAP2D TFAP4 TFDP2 TFG TGFBRAP1 TGS1 TH THAP11 THOC5 THRB THSD7A THSD7B TIA1 TIAM2 TLE1 TLE4 TMEFF2 TMEM131 TMEM132E TMEM151A TMEM245 TMEM74 TMPO TMPRSS5 TMTC1 TMTC2 TMTC4 TNKS TNPO1 TNRC6A TNRC6C TOB2 TOGARAM1 TOM1L2 TOMM40 TOP2A TOP6BL TOX3 TOX4 TP53BP1 TP53INP2 TPM3 TRABD TRAIP TRANK1 TRAPPC1 TRAPPC14 TRAPPC6B TRIB2 TRIM23 TRIM32 TRIM37 TRIM8 TRIP12 TRPC3 TRPC4AP TRPM3 TSC1 TSC22D2 TSC22D4 TSGA10IP TSHZ1 TSHZ3 TSSK6 TTC19 TTC28 TTC8 TTC9C TTL TTLL11 TTYH1 TUBA1A TUBA1C TUBG1 TUBG2 TUBGCP4 TUG1 TULP1 TULP4 TUSC1 TUSC2 TUSC3 UBAP2L UBASH3B UBE2C UBE2E1 UBE2E2 UBE2I UBE2K UBE2V2 UBE2W UBE3B UBN1 UBQLN1 UBQLN4 UBTF UHRF2 ULBP1 ULK3 UMAD1 UNC13C UNC5C UNC79 UNC80 USP19 USP28 USP3 USP33 USP34 USP37 USP4 USP8 UTRN VAC14 VGLL4 VIRMA VLDLR VPS26B VPS29 VPS33A VPS37B VPS45 VPS4A VPS8 VPS9D1 VSTM2A WAC WASHC4 WDR1 WDR26 WDR33 WDR37 WDR45B WDR48 WDR6 WIPF2 WNK1 WNK2 WNT1 WNT10B WWOX XPO1 XPO4 XPO6 XRCC6 XYLT1 YEATS2 YLPM1 YPEL4 YTHDC2 YTHDF2 YWHAB YY1AP1 ZBTB10 ZBTB18 ZBTB20 ZBTB34 ZBTB35 ZBTB37 ZBTB38 ZBTB4 ZBTB46 ZC3H10 ZC3H6 ZC3H7B ZCCHC14 ZCCHC2 ZCCHC24 ZCCHC8 ZDBF2 ZDHHC2 ZDHHC8 ZEB2 ZFAT ZFHX3 ZFHX4 ZFP64 ZFPL1 ZFPM2 ZFR ZFR2 ZFYVE28 ZIC1 ZMIZ2 ZNF142 ZNF148 ZNF280D ZNF326 ZNF335 ZNF365 ZNF385D ZNF407 ZNF462 ZNF512B ZNF521 ZNF536 ZNF608 ZNF609 ZNF618 ZNF689 ZNF804A ZNF821 ZRANB2 ZSWIM6 ZSWIM8 ZW10 ZWILCH ZZEF1 ZZZ3

Column: pgen.1011093.s004.xlsx-Sheet1-Unnamed_5
Genes (1718): AARS1 ABCA2 ABCB9 ABCG4 ACACA ACD ACTB ACTN1 ACTR10 ACTR1A ACTR1B ACTR2 ACVR2A ADAM11 ADARB1 ADCY2 ADCY8 ADD1 ADD3 ADGRA1 ADGRB1 ADGRB2 ADGRB3 ADGRL3 ADNP2 AFF3 AGAP1 AGAP2 AGAP3 AGO2 AGRN AGTPBP1 AHCYL1 AHSA1 AJAP1 AK5 AKAIN1 AKAP10 AKAP5 AKAP6 AKAP9 AKIRIN2 AKT3 AKTIP ALCAM ALK ALKBH5 ALMS1 AMBRA1 AMD1 AMIGO1 ANAPC4 ANK3 ANKFY1 ANKIB1 ANKRD11 ANKRD12 ANKRD13A ANKRD13D ANKRD36 ANKRD45 ANKS1B ANP32E AP1B1 AP1G1 AP2B1 AP2S1 AP3B1 AP3B2 AP4M1 APBA1 API5 APPL2 ARB2A ARC AREL1 ARF3 ARFGAP2 ARFGEF1 ARFGEF2 ARHGAP1 ARHGAP12 ARHGAP20 ARHGAP33 ARHGAP35 ARHGAP39 ARHGEF12 ARHGEF17 ARHGEF2 ARHGEF25 ARHGEF26 ARID1B ARID2 ARID4A ARIH2 ARL15 ARL17A ARL2 ARL3 ARL9 ARMC1 ARMH3 ARNT ARPC5 ARPP21 ARRDC3 ASB3 ASH1L ASIC2 ASIC3 ASNS ASTN2 ATAD2B ATF1 ATF7IP ATG13 ATG2A ATG7 ATOH7 ATP1B3 ATP2A2 ATP2B2 ATP5IF1 ATP6V0A1 ATP6V0D1 ATP6V1D ATXN1 ATXN1L ATXN2L ATXN7L1 ATXN7L2 ATXN7L3 ATXN7L3B AUTS2 AVIL AVL9 B3GALT2 B3GAT2 B3GLCT B3GNT4 B4GALT2 B9D1 BABAM2 BAG5 BAP1 BBS7 BBX BCAN BCL11A BCL7A BCL7C BCL9 BDNF BEAN1 BEGAIN BEND7 BICD1 BLMH BLOC1S2 BLTP1 BMAL1 BMERB1 BMPR1B BMPR2 BNIP3L BRD10 BRD3 BRD8 BRINP3 BRIP1 BSN BTBD2 BTBD3 BTBD7 BTRC C11orf68 C11orf87 C12orf43 C12orf76 C1QL1 C1QTNF4 C2CD2L C3orf70 C5orf34 C8orf34 CA10 CABP1 CABP2 CABP4 CABP7 CACNA1C CACNA1D CACNA1E CACNA1H CACNA2D2 CACNA2D3 CACNB1 CACNB3 CACNB4 CACNG3 CACNG7 CACYBP CADM1 CADM2 CADM3 CADPS CADPS2 CALB1 CALB2 CALN1 CAMK1D CAMK2A CAMK2G CAMK2N1 CAMK2N2 CAMKMT CAMKV CAMTA1 CAND1 CAPZA2 CARMIL2 CASC3 CBL CBX5 CBX6 CBX8 CC2D2A CCDC117 CCDC12 CCDC14 CCDC181 CCDC184 CCDC43 CCDC47 CCDC85A CCDC85B CCDC88A CCDC92 CCSER1 CCT7 CDC20 CDC42SE1 CDC6 CDC73 CDCA5 CDCA7 CDH10 CDH12 CDH15 CDH20 CDH4 CDH6 CDH7 CDH8 CDH9 CDK12 CDK13 CDK19 CDK4 CDK5 CDKAL1 CELF1 CELF2 CELF3 CELF4 CELF5 CELSR3 CENPM CENPT CENPV CEP120 CEP250 CERS6 CERT1 CFAP61 CFAP74 CFL1 CGGBP1 CHAF1A CHD2 CHD3 CHD8 CHL1 CHML CHN1 CHORDC1 CHRM1 CHRM3 CHRM4 CHST10 CHTF8 CIART CIP2A CIT CKAP5 CLCN3 CLDN20 CLINT1 CLIP1 CLK2 CLK4 CLSTN2 CLVS2 CMTM4 CNIH2 CNIH3 CNNM2 CNOT4 CNTFR CNTN3 CNTN4 CNTN5 CNTNAP4 CNTNAP5 COL23A1 COPZ1 CORO1C COX8A CPEB2 CPLX1 CPNE1 CPNE2 CPNE3 CPNE4 CPNE5 CPNE7 CRACD CRACDL CRAMP1 CRB1 CRB2 CRHR1 CRK CRMP1 CRTAC1 CRTC2 CRYZL1 CSDC2 CSDE1 CSE1L CSMD1 CSMD2 CSNK1G1 CSNK1G2 CSNK1G3 CSPG5 CSRNP3 CSTF2T CSTPP1 CTBP2 CTCF CTDP1 CTDSP2 CTIF CTNNA2 CTNND2 CTTNBP2 CTXN3 CUL3 CUL4A CUX1 CXXC4 CYRIA CYRIB DAB1 DAB2IP DAGLA DBF4B DBN1 DBNDD1 DCAF1 DCAF7 DCC DCLK1 DCLK3 DCP2 DCTN3 DDN DDX19A DDX23 DDX27 DDX42 DENND1A DENND1B DENND5B DENR DEPDC1B DEPDC5 DGCR8 DGKB DGKG DGKI DGKZ DHX15 DHX30 DHX38 DIAPH1 DIP2B DISP3 DLG1 DLG2 DLX6 DMRTA1 DMXL2 DNAAF5 DNAJA1 DNAJB12 DNAJC13 DNAJC17 DNAL1 DNER DNM1 DNM3 DNMT3A DOCK3 DOCK4 DOK5 DORIP1 DPF1 DPF2 DPF3 DPP10 DPP6 DPP8 DPY19L3 DR1 DRAP1 DRD1 DRD2 DRG1 DRG2 DSCAM DSCAML1 DTNA DTX3 DUSP14 DUSP26 DUSP7 DYNC1LI2 DYNLL1 DYNLL2 DYNLRB1 E2F4 EAPP EBF2 ECE2 EDC4 EDIL3 EFNA5 EFNB2 EFTUD2 EGFLAM EGR3 EIF4ENIF1 EIF4G1 EIF5A EIF5B ELAVL2 ELMO1 ELOA2 ELP1 ELP2 EML5 EMSY ENHO ENOX1 ENSA EP300 EPB41L2 EPB41L3 EPB41L4A EPHA4 EPHA5 EPHA7 EPHB1 EPN2 EPRS1 ERBB4 ERC2 ERCC3 ERGIC1 ERI3 ESRRG ETNK1 ETV1 ETV5 EWSR1 EXOC4 EXOC6 EXOSC6 EYS FAM117B FAM120A FAM13B FAM168A FAM184A FAM186A FAM193A FAM222A FAM3C FAM43B FAM53C FAM76B FAM78B FANCA FARP1 FAT3 FAXC FBRS FBXL16 FBXL17 FBXL20 FBXO11 FBXO28 FBXO30 FBXO33 FBXO41 FBXW2 FCHO2 FER1L5 FGD4 FGF11 FGF12 FGF14 FGFR1 FGFR1OP2 FHOD1 FIGN FIP1L1 FKBP3 FLII FLRT1 FMNL2 FNBP4 FOXB1 FOXG1 FOXJ3 FOXK2 FOXN2 FOXO3 FOXO6 FOXP1 FOXP2 FRMD3 FRRS1L FSTL5 FTSJ3 FUBP1 FUT9 FXR1 FYN GABRA4 GABRA6 GABRB1 GABRB2 GABRB3 GABRG1 GABRG3 GABRR1 GAL3ST3 GALNT13 GALNT16 GALNT17 GALNT7 GAS2L1 GAS7 GATAD2A GATAD2B GBF1 GCC1 GDPD1 GFAP GGNBP2 GGT7 GID4 GIGYF2 GIT2 GJC1 GKAP1 GLCCI1 GLS GLTP GLYR1 GMEB2 GNAI1 GNAI2 GNAI3 GNAT1 GNB1 GNG3 GNG7 GON4L GPATCH8 GPBP1 GPBP1L1 GPC2 GPD2 GPHN GPM6A GPR137 GPR158 GPR52 GPR61 GPR62 GPR63 GPR75 GPS2 GRB10 GRIA1 GRIA2 GRIA4 GRID1 GRID2 GRIK4 GRIN2A GRIN2B GRIN3A GRK2 GRM1 GRM2 GRM3 GRM5 GRM7 GRM8 GSG1L GTF2I GTF2IRD1 GTF3C1 GTF3C2 GTF3C4 GUCY1A2 GULP1 H2AX HABP4 HACE1 HAPLN2 HAPSTR1 HCN1 HCN3 HCN4 HDAC4 HDAC9 HDLBP HERC1 HERC4 HES7 HEXIM1 HGS HIP1 HIVEP2 HMBOX1 HMG20A HMGB2 HMGCLL1 HMGXB3 HNRNPA1 HNRNPD HNRNPH3 HNRNPK HNRNPUL2 HPCAL4 HS3ST2 HS3ST4 HS3ST5 HSDL1 HSF4 HSPA12A HSPH1 HTR1A HTR2A HTR3A HTR3B HTT ICA1 IER3IP1 IFRD1 IFT140 IFT172 IGF1R IGIP IGSF11 IGSF21 IGSF9B IL17D INA INKA2 INPP4A INSYN1 INTS15 INTS2 INTS6 INTS7 IP6K2 IPO13 IPO9 IQGAP3 IQSEC1 IQSEC3 IREB2 IRF2BP2 IRF2BPL IST1 ITCH ITSN1 IWS1 JADE1 JAKMIP3 JAZF1 JMJD1C JRK KALRN KANSL1 KANSL3 KAT5 KAT6A KAT6B KATNAL1 KATNIP KBTBD2 KCNAB2 KCNAB3 KCNC2 KCNC4 KCND3 KCNE2 KCNF1 KCNG1 KCNH1 KCNH2 KCNH3 KCNH5 KCNH6 KCNIP1 KCNIP2 KCNIP4 KCNJ3 KCNJ4 KCNMA1 KCNN2 KCNQ5 KCNS1 KCTD10 KCTD6 KDM2A KDM3B KDM4A KDM4B KDM4C KHDC4 KIF13B KIF20A KIF5B KIFC2 KIRREL3 KLC1 KLC2 KLF16 KLF3 KLF9 KLHL1 KLHL18 KLHL2 KLHL29 KMT2E KMT5A KNDC1 KNTC1 KPNA1 KPNA4 L3MBTL2 LARGE1 LARP4 LARP4B LARS1 LBX1 LCORL LDB1 LENG8 LHFPL3 LHX2 LHX5 LHX6 LHX8 LHX9 LIMD2 LIN7C LINGO1 LINGO2 LLGL1 LMAN1L LMBR1L LMNA LMNB2 LMO3 LNPK LONRF2 LPCAT4 LPP LRFN2 LRFN4 LRFN5 LRP12 LRP1B LRP4 LRP6 LRRC3B LRRC4 LRRC4C LRRC7 LRRN2 LRRN3 LRRTM4 LRTM2 LSAMP LTN1 LUZP2 MAB21L1 MACIR MACROD2 MAD1L1 MADD MAFG MAGI1 MAGI2 MAGI3 MAGOH MAN1A2 MAN2C1 MAP1LC3B MAP2K1 MAP3K2 MAP4 MAP6D1 MAPK7 MAPK8IP3 MAPK9 MAPKAP1 MAPT MARCHF4 MARCHF9 MARK2 MAS1 MAST1 MAST2 MAST3 MATCAP1 MAU2 MBD5 MBNL2 MBP MCHR1 MCM4 MCRS1 MCTP1 MCU MDM4 MED1 MED13 MED13L MED19 MEF2C MEF2D MEGF9 MEIS2 MEPCE MEX3B MEX3C MIB2 MICU1 MIDEAS MIER3 MIS18BP1 MLLT10 MLLT11 MLXIP MMP16 MN1 MNT MON1B MON2 MORC2 MPDZ MPPED2 MSANTD1 MSH3 MSH6 MSI1 MSL1 MTA2 MTCL1 MTF2 MTMR2 MTMR3 MTMR4 MUS81 MYCBP2 MYL6 MYO16 MYRF MYT1 MYT1L N4BP2L2 NAA40 NACC1 NALF1 NANOS3 NASP NAV1 NBAS NBEA NCAM1 NCAM2 NCAPH NCKAP1 NCKIPSD NCOA2 NCOA5 NCOA6 NCOR1 NCOR2 NDFIP1 NDST3 NDST4 NECAB1 NEDD4 NEFH NEGR1 NEK1 NEK4 NELFB NELL1 NELL2 NEO1 NES NEURL1 NEUROD2 NF1 NF2 NFASC NFATC2IP NFATC3 NFIA NFIB NFIX NFRKB NGEF NICN1 NISCH NKAIN2 NKIRAS1 NLGN1 NLN NME5 NOL4 NOL4L NOLC1 NOVA1 NPAS2 NPAS3 NPAS4 NPDC1 NPHP4 NPTN NPTX2 NPY NPY1R NR1D2 NR2F1 NR3C2 NR4A2 NRAS NRBP1 NRCAM NREP NRG2 NRG3 NRN1 NRSN1 NRXN1 NRXN3 NSF NT5DC2 NTAN1 NTM NTNG2 NTRK2 NUDCD3 NUMB NUP160 NUP205 NVL NWD2 NXF1 NXPH2 NYAP1 NYAP2 OAZ2 OGA OLFM2 OLFM3 OPA1 OPCML OPN1SW OPRD1 ORC4 OSBP2 OSBPL10 OSBPL11 OSBPL6 OSER1 OTUB1 OTX2 OXR1 P4HTM PA2G4 PACS1 PACSIN2 PAFAH1B1 PAFAH1B2 PAIP1 PAK1 PALS1 PAM PANX2 PAQR6 PARD3 PARD6A PARP1 PBRM1 PCBP1 PCBP3 PCBP4 PCDH17 PCDH7 PCDH9 PCDHGA1 PCDHGA11 PCDHGC3 PCDHGC4 PCDHGC5 PCGF3 PCIF1 PCM1 PCNX3 PCSK2 PDCD6IP PDE10A PDE11A PDE1A PDE1C PDE2A PDE4C PDE7B PDK2 PDPR PDS5B PDZRN4 PELI2 PELI3 PENK PFDN1 PFKM PGAP3 PGAP4 PHACTR3 PHACTR4 PHF10 PHF2 PHF20 PHF21A PHF21B PHIP PHLPP2 PIAS2 PICALM PIK3R1 PIK3R2 PIK3R3 PIN1 PIP4K2A PIP4K2C PIP4P2 PIP5K1C PIRT PITPNB PITPNC1 PITPNM1 PITPNM2 PJA2 PKD2L2 PKN2 PKP4 PLCB1 PLCB3 PLCL1 PLCL2 PLD5 PLEKHA7 PLEKHH3 PLEKHM1 PLK2 PLXNA4 PMF1 PMM1 PNN POC1B POLDIP3 POLR2A POLR3B POM121 POU3F2 POU4F2 POU5F2 POU6F2 PPFIA4 PPIP5K2 PPM1B PPM1E PPM1G PPM1L PPP1CA PPP1CB PPP1CC PPP1R1B PPP1R21 PPP1R35 PPP1R9A PPP2R2A PPP2R2D PPP2R5B PPP2R5C PPP3R1 PPP4R1 PPP6R2 PPP6R3 PPRC1 PRDX2 PREPL PREX1 PRICKLE2 PRIMA1 PRKAG2 PRKAR2A PRKCD PRKD1 PRKDC PRKG1 PRKG2 PRKN PRKRA PRMT5 PRMT8 PROSER3 PRPF18 PRPF39 PRPF40A PRPF40B PRPF6 PRPH PRR12 PRR14 PRR14L PRR7 PRRC2C PRUNE1 PSD PSMD2 PSME4 PTK2 PTN PTPN12 PTPN23 PTPN4 PTPN9 PTPRD PTPRK PTPRN PTPRN2 PTPRO PTPRS PTPRT PURA PURG PYGO1 QRICH1 QTMAN R3HDM2 RAB11FIP5 RAB1B RAB3A RAB3C RAB3GAP2 RAB40C RAB6A RABGAP1L RAD54L2 RAI1 RALA RALBP1 RALGPS1 RALYL RANBP1 RANBP6 RANGAP1 RAP2B RAPGEF2 RAPGEF4 RAPGEFL1 RARB RARS2 RASA2 RASGRP1 RASL10A RASL10B RBBP6 RBFOX1 RBFOX2 RBM12 RBM14 RBM15B RBM23 RBM27 RBM39 RBM4 RBM4B RBM5 RBM6 RBMS3 RCOR2 RCOR3 RD3 RELN REPIN1 RERE RERG RETREG3 REV1 REXO1 RGS12 RGS17 RGS2 RGS6 RGS7 RGS7BP RHBDL1 RHEB RHOA RHOBTB2 RHOT2 RIMS1 RIMS2 RIMS3 RIN1 RIPOR1 RIT2 RNF10 RNF123 RNF146 RNF20 RNF216 RNF25 RNF4 RNF40 RNPS1 RO60 ROBO1 ROBO2 ROGDI RPL15 RPP25 RPRD2 RPS6KA2 RPS6KB2 RPTOR RRAGC RSBN1 RSBN1L RSF1 RSL24D1 RSRC1 RSRC2 RTBDN RTL6 RTN4RL1 RUFY2 RUNX1T1 RUSC1 RYR2 SAMD12 SAMD14 SAMD8 SANBR SAPCD2 SART1 SATB2 SBK1 SBNO1 SCAF1 SCAF11 SCAF4 SCAMP4 SCAND1 SCAPER SCG3 SCMH1 SCN1A SCN2A SCYL1 SDK1 SEC23A SEC24C SECISBP2L SEH1L SEMA6A SEMA6D SEPTIN3 SEPTIN8 SERGEF SESN2 SETBP1 SETD1B SETD2 SETDB1 SEZ6L SF3A2 SF3B2 SF3B3 SFSWAP SGCZ SGIP1 SGSM2 SGTB SH2B1 SH3GL1 SH3GL3 SHANK2 SHC3 SHISA9 SHPRH SIK2 SIK3 SIKE1 SIN3A SIPA1L1 SIRT1 SIX3 SIX6 SKA2 SLBP SLC12A5 SLC22A23 SLC24A1 SLC24A2 SLC24A3 SLC25A12 SLC29A4 SLC35D4 SLC35E2B SLC35F4 SLC38A1 SLC38A2 SLC39A10 SLC45A1 SLC6A15 SLC6A17 SLC6A9 SLC9A5 SLF2 SLIT2 SLITRK1 SLITRK5 SLITRK6 SLX4 SMAP1 SMARCA2 SMARCAL1 SMARCC1 SMARCD2 SMC4 SMCHD1 SMDT1 SMG5 SMG7 SMIM43 SMPD3 SMU1 SMURF1 SNAPC5 SND1 SNRNP200 SNTB2 SNU13 SNW1 SNX15 SNX17 SNX21 SNX27 SNX32 SNX4 SNX6 SON SORBS2 SORCS1 SORCS3 SORT1 SOS2 SOX11 SOX2 SOX5 SOX8 SP4 SPACDR SPATA2L SPATS2 SPECC1 SPEG SPHKAP SPIRE2 SPOCK1 SPRED1 SPRED2 SPRY4 SPRYD3 SPTBN2 SRCAP SRCIN1 SREBF2 SRGAP1 SRGAP3 SRP72 SRPK2 SRRM3 SRRM4 SRSF6 SRSF9 SSBP2 ST13 ST18 ST3GAL2 ST6GAL2 ST6GALNAC3 ST8SIA5 STAC STAU1 STH STIM2 STIP1 STK24 STK25 STK32B STK32C STOX2 STRADA STT3B STUB1 STX5 STXBP1 STXBP6 SUFU SUN1 SUPT16H SUPT20H SYBU SYNCRIP SYNDIG1L SYNE1 SYNE2 SYNRG SYT1 SYT11 SYT12 SYT14 SYT17 SYT6 SYT7 SZT2 TACC3 TAF6 TAF6L TAFA1 TAFA2 TAFA4 TAFA5 TANC2 TAOK1 TASOR TATDN2 TBC1D28 TBC1D5 TBC1D8 TBR1 TCEA2 TCERG1 TCERG1L TCF12 TCF20 TCF25 TCF4 TCHP TEAD1 TEF TENM2 TENM4 TERF1 TERF2 TERF2IP TET2 TET3 TFAP2B TFAP2D TFAP4 TFDP2 TFG TGFBRAP1 TGS1 TH THAP11 THOC5 THRB THSD7A THSD7B TIA1 TIAM2 TLE1 TLE4 TMEFF2 TMEM131 TMEM132E TMEM151A TMEM245 TMEM74 TMPO TMPRSS5 TMTC1 TMTC2 TMTC4 TNKS TNPO1 TNRC6A TNRC6C TOB2 TOGARAM1 TOM1L2 TOMM40 TOP2A TOP6BL TOX3 TOX4 TP53BP1 TP53INP2 TPM3 TRABD TRAIP TRANK1 TRAPPC1 TRAPPC14 TRAPPC6B TRIB2 TRIM23 TRIM32 TRIM37 TRIM8 TRIP12 TRPC3 TRPC4AP TRPM3 TSC1 TSC22D2 TSC22D4 TSGA10IP TSHZ1 TSHZ3 TSSK6 TTC19 TTC28 TTC8 TTC9C TTL TTLL11 TTYH1 TUBA1A TUBA1C TUBG1 TUBG2 TUBGCP4 TUG1 TULP1 TULP4 TUSC1 TUSC2 TUSC3 UBAP2L UBASH3B UBE2C UBE2E1 UBE2E2 UBE2I UBE2K UBE2V2 UBE2W UBE3B UBN1 UBQLN1 UBQLN4 UBTF UHRF1 UHRF2 ULBP1 ULK3 UNC13C UNC5C UNC79 UNC80 USP19 USP28 USP3 USP33 USP34 USP37 USP4 USP8 UTRN VAC14 VGLL4 VIRMA VLDLR VPS26B VPS29 VPS33A VPS37B VPS45 VPS4A VPS8 VPS9D1 VSTM2A WAC WASHC4 WDR1 WDR26 WDR33 WDR37 WDR45B WDR48 WDR6 WIPF2 WNK1 WNK2 WNT1 WNT10B WWOX XPO1 XPO4 XPO6 XRCC6 XYLT1 YEATS2 YLPM1 YPEL4 YTHDC2 YTHDF2 YWHAB YY1AP1 ZBTB10 ZBTB18 ZBTB20 ZBTB34 ZBTB35 ZBTB37 ZBTB38 ZBTB4 ZBTB46 ZC3H10 ZC3H6 ZC3H7B ZCCHC14 ZCCHC2 ZCCHC24 ZCCHC8 ZDBF2 ZDHHC2 ZDHHC8 ZEB2 ZFAT ZFHX3 ZFHX4 ZFP64 ZFPL1 ZFPM2 ZFR ZFR2 ZFYVE28 ZIC1 ZMIZ2 ZNF142 ZNF148 ZNF280D ZNF326 ZNF335 ZNF365 ZNF385D ZNF407 ZNF462 ZNF512B ZNF521 ZNF536 ZNF608 ZNF609 ZNF618 ZNF689 ZNF804A ZNF821 ZRANB2 ZSWIM6 ZSWIM8 ZW10 ZWILCH ZZEF1 ZZZ3

Column: pgen.1011093.s025.xlsx-Sheet1-NSC_DELhet_n_45
Genes (45): ACTB ADAMTS1 ADGRV1 ADISSP ATF4 CCN1 CD151 CXCR4 DLL1 EGR1 EIF2AK4 FOS HES1 HES5 HEYL ID2 ID4 IL34 INA JAG1 LRP3 MEIS1 MXRA8 MYLK NID2 NKD1 NREP NTNG2 PAX6 PLCB1 PMEPA1 POU2F1 RETREG1 RUNX1T1 SLC1A2 SLC45A3 SPTBN2 TFAP2B THY1 TLCD3B VAX2 VWA1 WFIKKN1 WNT4 ZNF703

Column: pgen.1011093.s025.xlsx-Sheet1-NSC_DELhom_n_1027
Genes (1022): AAK1 AARS2 AASDHPPT ABCE1 ABHD13 ABHD17A ABI2 ABL2 ACACB ACAP2 ACBD3 ACD ACER3 ACSL1 ACSS2 ACTA2 ACTR2 ACVR2B ADAM10 ADAMTS1 ADAMTS13 ADAMTS5 ADAT2 ADNP ADRM1 AEBP1 AFF4 AGFG1 AGO1 AGO3 AHNAK AKT3 ALDOA ALG10B ALG2 AMOTL1 AMOTL2 ANAPC2 ANKRD50 ANO8 ANTKMT ANXA2 AP2M1 AP3B2 AP3M1 AP4M1 AP5Z1 APC2 API5 ARC ARCN1 ARF4 ARHGAP39 ARID2 ARIH1 ARL2 ARL5B ARL8B ARPP19 ARVCF ASAP1 ASCL1 ASH1L ASPSCR1 ASXL3 ATAD1 ATAD3A ATE1 ATF4 ATF6 ATF7 ATG14 ATP11B ATP6V0E2 ATP6V1A AURKAIP1 AVL9 AXL B3GALT6 B4GALNT4 B4GALT7 BACH1 BAG4 BAIAP3 BANP BBS5 BCL2 BCL2L12 BCL7C BLOC1S6 BPNT2 BRAF BRF1 BRMS1 BRMS1L BRSK2 BRWD1 BTG2 C12orf57 C2orf69 CACTIN CACUL1 CADM1 CALM2 CALU CAND1 CANX CAPN15 CAPN7 CAPRIN1 CAPZA1 CASP3 CBLB CBLL1 CBS CBX2 CBX4 CBX5 CBX6 CBX8 CCDC117 CCDC12 CCDC124 CCDC137 CCDC57 CCDC6 CCDC85B CCN1 CCND1 CCNG1 CCNJ CCNT1 CCSER2 CD164 CDC37 CDC37L1 CDC42BPA CDC42SE2 CDC50A CDH23 CDK10 CDK9 CELF1 CELF3 CENPB CENPV CEP170 CEP20 CEP85L CERCAM CERS6 CFAP119 CFL1 CFL2 CHAC1 CHID1 CHML CHMP6 CHTF18 CIB1 CKS2 CLASRP CLCN7 CLK1 CLK4 CLTC CMTM6 CNIH1 CNIH2 CNN3 CNOT6 CNOT6L COL1A1 COL3A1 COL7A1 COMT COPS2 COPS7A COQ10B CPD CPSF1 CPSF2 CPT1C CREB3L4 CREBRF CROCC CSE1L CSNK1G1 CSNK1G2 CSNK2A2 CTTNBP2NL CUL2 CUL3 CUL4B CUL5 CXCR4 CXXC1 CYBA CYBC1 CYP51A1 D2HGDH DAAM1 DALRD3 DBN1 DCAF16 DCLK2 DCP1A DCP2 DCPH1 DCTPP1 DCUN1D1 DDAH1 DDB2 DDI2 DDX3X DDX41 DDX51 DDX6 DECR1 DENND6B DERL1 DESI1 DESI2 DFFA DGCR6L DHRS13 DHX30 DHX38 DIDO1 DIPK1B DLL1 DMAP1 DMPK DMWD DNAJA1 DNAJB1 DNAJB14 DNAJC11 DNAJC3 DOT1L DPP7 DTX3 DTYMK DUS1L DUS3L DUSP26 DUSP6 DUSP9 DVL1 DYNC2I1 DYNC2I2 DYRK1A DYRK2 E2F4 E2F7 E4F1 ECI1 EDC4 EDF1 EEF1D EFNA5 EGFL7 EGR1 EIF1B EIF2A EIF2AK2 EIF2S3 EIF3J EIF4A1 ELAVL2 ELK4 ELOF1 ELOVL6 EMC6 EME2 ENAH ENDOG ENO1 ENTPD6 EPB41L3 EPHA3 EPM2AIP1 ERBB4 ERO1A ESRRG EXOC7 EXOSC4 F11R FAAP100 FAAP20 FAM169A FAM193B FAM20B FAM20C FAM222B FAM8A1 FANCA FANCE FAP FARSB FBLIM1 FBXL14 FBXL15 FBXL19 FBXL6 FBXO11 FBXO28 FBXO30 FBXW11 FBXW2 FEM1B FEM1C FER FHDC1 FIGN FIZ1 FNTA FOS FOXJ1 FRMPD2 FSD1 FST FUZ FXR1 FYTTD1 FZD1 G2E3 G3BP1 GABBR1 GADD45G GADD45GIP1 GALNT9 GAPDH GAR1 GBX2 GCSH GFER GFPT1 GJC1 GLO1 GLRX GLS GMFB GNA13 GNAI3 GNAQ GNAZ GNB4 GNPNAT1 GNPTG GOSR2 GPAA1 GPBP1 GPC1 GPR137 GPRASP1 GPS1 GPSM1 GPT2 GSKIP GSTP1 GTF2IRD2 GXYLT1 H1-10 H2AX H3-3A HAUS2 HAUS5 HDAC2 HECTD1 HES3 HEXB HEXD HEYL HGS HID1 HINT2 HMMR HNRNPA1L2 HNRNPA3 HNRNPH3 HNRNPU HPS3 HRK HSP90B1 HSPA12A HSPA4L HSPA8 HSPBP1 HSPD1 ID2 IDH3B IDI1 IER2 IFITM1 IFNAR1 IGF2BP3 IKZF5 IMP3 IMPACT IMPDH1 ING5 INKA2 INPP5E INSIG1 INSM1 IPO7 IREB2 IRF3 IRF4 IRF9 IRS1 ITCH ITGB1 ITPKB JAG1 JMJD8 JRK JUNB KATNBL1 KCMF1 KCTD15 KDELR2 KDM5A KEAP1 KIAA1586 KIRREL3 KLF3 KLHDC10 KLHL15 KLHL21 KLHL24 KLHL9 KMT5C KPNA1 KPNA3 KPNB1 KRR1 LAG3 LAMA5 LAMTOR3 LBX1 LEPROTL1 LIN28B LIPG LLGL1 LMF2 LONRF2 LPAR2 LPGAT1 LPP LRP3 LRP6 LRRC14 LRRC45 LRRC8B LSM4 LTN1 LUC7L3 LZTR1 LZTS2 LZTS3 MACIR MAF1 MAN1A2 MAN1B1 MANEA MAP1LC3B MAPK6 MAPK8IP3 MARCKSL1 MBD3 MCRIP2 MDM2 ME2 MED13 MED16 MED22 MED24 MED25 MED4 MEOX1 METTL8 MEX3B MIB1 MIB2 MICAL1 MIER1 MIGA2 MIMS2 MKKS MKLN1 MKRN3 MLEC MLLT1 MLLT3 MLLT6 MMD MNMIP1 MOB1A MOB1B MORC3 MPDU1 MRPL28 MRPL35 MRPL38 MRPL4 MRPS34 MSANTD4 MSL2 MSMO1 MTAP MTMR2 MTMR9 MTPN MTREX MTX3 MUS81 MYBL1 MYH9 MYL9 MYNN MYO10 MYO19 N4BP3 NAA15 NAGLU NAP1L1 NARF NAT14 NBEAL2 NCBP2 NCDN NCKAP1 NCOA4 NDC1 NDOR1 NDUFB7 NDUFV2 NEDD8 NEK9 NEMP1 NEO1 NFAT5 NFKBIA NINL NKD1 NLGN2 NLK NME4 NR2F1 NR4A1 NRAS NREP NRSN2 NSG1 NT5C3A NTHL1 NUAK1 NUAK2 NUBP2 NUCKS1 NUDT16L1 NUDT21 NUDT4 NUFIP2 OAZ2 OBSCN OBSL1 OLA1 OPA1 ORC2 OSTC OTP OTUB1 PAFAH1B1 PAFAH1B2 PAK2 PALM2AKAP2 PANK3 PAOX PAPOLA PBK PCBP2 PCMTD1 PCNP PCYOX1 PCYT2 PDIA3 PDIA6 PDLIM7 PDP2 PEMT PES1 PEX10 PFDN2 PFKL PFN1 PFN2 PGAM1 PGAM4 PGAP6 PGP PHC3 PHF20 PHLDA1 PICALM PIGK PIGQ PIK3R3 PIN1 PKN1 PKN3 PLAU PLEKHA8 PLPPR3 PNPLA7 PNPLA8 POFUT3 POLD1 POLH POLR2E POLR2I POLR2L POMT1 POMT2 POPDC1 POU2F1 POU2F2 PPAN PPARD PPM1A PPOX PPP1CA PPP1CC PPP1R12C PPP1R14C PPP1R15B PPP1R16A PPP1R3E PPP2CA PPP2R3B PPP3R1 PPP4C PPP6C PPP6R2 PRDM1 PREPL PRKAR1A PRKAR2A PRKCG PRMT1 PRPF19 PRPF31 PRR7 PSEN1 PSME4 PTAR1 PTDSS2 PTGES2 PTGES3 PTOV1 PTP4A1 PTPRE PTPRG PURB PURG PYCR3 PYGO1 QSER1 RAB11FIP3 RAB11FIP4 RAB14 RAB18 RAB1A RAB22A RAB24 RAB30 RAB31 RAB34 RAB40C RAB8B RABGGTA RAD21 RAD51C RAI1 RANBP3 RANBP6 RAP2A RAPH1 RARA RARRES2 RB1CC1 RBBP4 RBFOX2 RBM12B RBM15B RBM18 RBM41 RBM42 RBMS3 RBPJ RBPMS RC3H2 REEP3 REEP6 REPIN1 RER1 RFTN1 RFX3 RFXANK RHBDD3 RHBDL3 RHOA RHOB RHOT2 RIMOC1 RING1 RLIM RMND5A RMP64 RNASEH2B RNF144A RNF166 RNF169 RNF19A RNF25 RNF40 RO60 ROGDI ROMO1 RPL41 RRM2B RUMY2 RUNX1T1 SAMD4A SAR1B SC5D SCAND1 SCARB2 SCOC SCRT1 SDCBP SDF4 SEC24A SEC63 SENP3 SEPSECS SERBP1 SERINC3 SERP1 SERPINE1 SESN1 SETD1A SFI1 SFSWAP SGSH SGSM2 SGTB SH3BGRL2 SH3GLB1 SHTN1 SINHCAF SIRT1 SKP1 SLC12A2 SLC16A1 SLC1A5 SLC25A11 SLC25A22 SLC25A36 SLC25A51 SLC2A4RG SLC30A5 SLC33A1 SLC35G2 SLC38A10 SLC39A10 SLC66A1 SLC66A2 SLC75A1 SMAD2 SMAD4 SMAD5 SMARCD3 SMPD2 SMPD3 SNAPC3 SNAPC4 SNRPB SNRPC SNTB2 SNX17 SOCS3 SOCS4 SOCS6 SOCS7 SOS1 SOX12 SOX4 SP3 SPHK2 SPOPL SPP1 SPPL2B SPRED2 SREBF1 SREK1IP1 SRF SRP9 SRPK1 STARD4 STAT1 STAU1 STK17A STK24 STOX2 STT3B STUB1 STXBP1 SUB1 SUGT1 SURF6 SYNCRIP SYPL1 SYT2 TAB1 TAF1B TAF1C TAF1D TAFAZZIN TAOK1 TBCA TBCB TBCC TBCD TBL1XR1 TCF12 TCF25 TEAD1 TELO2 TENM2 TFAM TFDP2 TFPT TGFBR1 THAP12 THAP5 THAP9 THOP1 THUMPD1 TIMM13 TIMM29 TIMM44 TIPARP TLK1 TM7SF2 TMED10 TMEM108 TMEM126B TMEM135 TMEM147 TMEM161A TMEM170A TMEM203 TMEM259 TMEM97 TNK2 TNKS2 TNPO1 TNRC18 TOMM70 TONSL TOP2A TOPORS TOR2A TP53INP1 TPGS1 TPI1 TPM2 TRAF6 TRIM13 TRIR TRMT1 TRMT2A TRNT1 TSC22D4 TSGA10IP TSLIG3B TTC21B TUBB4B TUBB8 TUBGCP2 TUBGCP6 TUT7 TXNRD2 TYK2 U2AF2 UBA7 UBE2D3 UBE2G1 UBE2K UBE2Q2 UBE2S UBE3A UBL7 UBR3 UBXN4 UBXN7 UCKL1 UFM1 UGCG URI1 USP14 USP15 USP3 USP46 USP47 USP7 UTRN VARS2 VEGFA VEGFB VMA21 VPS28 VPS37B VPS9D1 VXN WAPL WDFY1 WDR13 WDR18 WDR24 WDR26 WDR36 WDR6 WDR82 WDR90 WHR1 WIPF2 WNT5B YES1 YJU2B YOD1 YTHDF3 YWHAE YWHAG YWHAZ ZBED6 ZBTB1 ZBTB10 ZBTB11 ZBTB12 ZBTB21 ZBTB26 ZBTB33 ZBTB34 ZBTB44 ZC3H15 ZDHHC21 ZDHHC22 ZDHHC8 ZFP1 ZFP30 ZFP41 ZFP62 ZFP91 ZFTRAF1 ZGPAT ZKSCAN8 ZMYM1 ZNF12 ZNF121 ZNF14 ZNF148 ZNF184 ZNF24 ZNF248 ZNF250 ZNF254 ZNF260 ZNF276 ZNF286A ZNF316 ZNF33A ZNF358 ZNF37A ZNF384 ZNF391 ZNF397 ZNF417 ZNF443 ZNF444 ZNF501 ZNF513 ZNF517 ZNF543 ZNF561 ZNF566 ZNF579 ZNF597 ZNF598 ZNF627 ZNF644 ZNF652 ZNF664 ZNF669 ZNF696 ZNF708 ZNF71 ZNF76 ZNF768 ZNF770 ZNF775 ZNF783 ZNF787 ZNF791 ZNF865 ZNF891 ZRANB2 ZSCAN1 ZYG11B
